Gene lists read by software from the paper's tables and supplementary files (Rummagene). Names were converted to human gene symbols, whatever the organism studied; row order is not kept.

Genes (17): CCR5 CCR4 CCL2 CCR1 CCL4 CCL5 CCL1 GAPDH CCL3 CCR3 CX3CL1 CCR8 CX3CR1 IL6 CXCL10 CXCR3 CCR2
Column: Table_1.xlsx-Sheet1-Gene
Caption: Beijing, China, in accordance with the manufacturer’s instructions. The primer sequences were shown in **Table S1**  Primer sequences used for qRT-PCR  Click here for additional data file

Paper: PMC8129578
